Paper: PMC8920250
Gene lists read by software from the paper's tables and supplementary files (Rummagene). Names were converted to human gene symbols, whatever the organism studied; row order is not kept.

Column: KONI_11_2043673.nxml--Gene
Caption: of ECs54, as well as microphthalmia-associated transcription factor (MITF, a melanoma cell lineage marker)55 **Table 1**  Summary of correlation analysis performed to examine the correlation of adhesion molecule and chemokine expression of TCGA samples with EC frequency (EMCN) and melanoma frequency (MITF)Spearman’s rCD44ICAM1F11RJAM3CCL3CCL4CCL5CCL20CCL28CXCL1PPBPIL8CXCL12CXCL16CX3CL1IL16MDK
Genes (17): CXCL12 ICAM1 CXCL16 CX3CL1 CXCL8 JAM3 CXCL1 CCL4 IL16 CCL28 F11R CD44 CCL3 PPBP MDK CCL5 CCL20
